Paper: PMC2792152
Source: Rummagene, which extracts columns of genes from supplementary tables. Genes are given as human symbols even where the study used another organism, and not in the table's order.

Column: ddp473_ddp473_Supp_Table_4.xls-Sheet1-Gene
Caption: [Supplementary Data]
Genes (18): ARMC9, ATP5F1B, CFLAR, CORO1A, ETS1, IRF8, PPP1R15A, RPS12, RPS2, RPS4X, SLC20A2, SNU13, SPN, TATDN2, TMSB4X, TRAPPC2L, UBA52, ZFP36L1
